Paper: PMC8791260
Source: Rummagene, which extracts columns of genes from supplementary tables. Genes are given as human symbols even where the study used another organism, and not in the table's order.

Column: Table_2.xlsx-HRR_mutation_with_III-Unnamed_1
Caption: and VUS in ATM and MRE11 were detected in the patients with high HRD (**Supplementary Table 2**)  Click here for additional data file
Genes (16): FANCA, TP53, NBN, NRAS, ATR, PIK3CA, RAD51D, BRIP1, PTEN, MRE11, KRAS, ATM, RAD54L, STK11, ERBB2, CHEK2

Column: Table_2.xlsx-HRR_mutation_without_III-Unnamed_1
Caption: and VUS in ATM and MRE11 were detected in the patients with high HRD (**Supplementary Table 2**)  Click here for additional data file
Genes (7): PTEN, ATM, PIK3CA, KRAS, TP53, FANCA, ERBB2

Column: Table_1.xlsx-Reference_sequence-Reference_sequence_of_HRR-related_gene_mutation
Caption: and/or in ClinVar (12). The Genbank accession numbers of reference sequences are listed in **Supplementary Table 1**  Click here for additional data file
Genes (30): KRAS, CHEK1, ERBB2, ESR1, BRIP1, RAD54L, FANCL, BRCA2, PALB2, STK11, TP53, NBN, PIK3CA, NRAS, FANCA, ATM, BRAF, HOXB13, BRCA1, ATR, PPP2R2A, RAD51D, BARD1, CDH1, MRE11, RAD51B, RAD51C, CDK12, PTEN, CHEK2
